Gene lists read by software from the paper's tables and supplementary files (Rummagene). Names were converted to human gene symbols, whatever the organism studied; row order is not kept.

Genes (12): CYP11B2, HSD3B2, NR4A2, CREB1, CYP21A2, NR4A1, GAPDH, STAR, CYP11B1, CREM, CYP11A1, CYP17A1
Column: FEB4-7-1410.nxml--A
Caption: used for quantitative real‐time PCR (95 °C, 3 min for one cycle; 95 °C, **1**)  The sequences of primers (A) and TaqMan probes (B) used for quantitative real‐time PCRCYP11B2CYP11B1STARCYP11A1HSD3B2CYP21A2CYP17NURR1NGFIBCREBCREMATF‐1ATF‐2SF‐1COUP‐TFβ‐actinGAPDH

Paper: PMC5586344
